Gene lists read by software from the paper's tables and supplementary files (Rummagene). Names were converted to human gene symbols, whatever the organism studied; row order is not kept.

Genes (22): CDC25B, PSMC4, ADCY3, IL10, NUP214, ADCY7, FADD, STAT1, HSPA1A, MCM3, SNRPA, CDK6, NR3C1, TFRC, DAG1, MYC, CBX2, FASN, GLI2, PDIA5, NCOR2, SLC25A1
Column: 41598_2019_Article_44944.nxml--Gene_name
Caption: altered connections (high degree or hub genes) are critical in cancer (Tables 4 and **5**)  Key nodes in stage GIN networks based on Degree and Betweenness centrality measuresFADDPSMC4GAPDHP1PDIA5SLC25A1TFRCSNRPAMYCMCM3HSPA1ANR3C1NUP214NR2F1-AS1GLI2NCOR2ADCY7FASNCBX2CDC25BADCY3DAG1STAT1ANXA2P2CDK6IL10PART1LINC02607

Genes (107): POLD1, TIMP2, POLD2, FGFR2, HIF1A, FAS, POLA2, VIM, RFC3, INSR, BCL6, NOTCH1, PDGFRA, DCN, MDM2, MCM7, RFC5, CDKN1C, PGR, FOS, VEGFA, ERBB2, TIMP1, CDKN2A, IGF1, CXCR4, PLCG1, ABCB1, KLF5, STAT1, RAC1, RFC2, EDN1, TGFB1, CXCL12, BGN, BCL2, IL5, JAK3, POLE, IL10, TNFSF10, IRF1, SKP2, TEK, CD80, CCND3, IGF1R, TLR2, KIT, FLT1, LUM, KLF4, CTSB, E2F3, LIG1, CSF1R, TFRC, DHFR, DNMT1, PRKCA, MYC, PKM, PTCH1, EGFR, POLR2K, SOD2, ID1, PCNA, VEGFC, SHMT1, GLI1, PIN1, JUN, CDKN1A, VCAM1, APEX1, ANGPT1, HSPA2, THBS1, MMP2, ENG, POU5F1, AR, FANCD2, PRKCB, POLR2J, CD40, TNF, CD86, FASLG, FYN, CDKN2B, KDR, DNMT3B, FGFR1, RFC4, NOS3, PTGS2, CAV1, CCL2, MSH6, TP73, SLC2A1, BARD1, RAD51, XRCC3
Column: 41598_2019_44944_MOESM5_ESM.xlsx-DNR-Found_genes_in_PubMed-Unnamed_0
Caption: and literature search. For the genes selected by DNR and PPR method, 62 and 4**5**  Supplementary file 5 (mRNAs PubMed enrichment analysis results)

Genes (81): KDR, CCL2, POLE, HMOX1, PCNA, POLD1, COL1A2, ALDH1L1, CCR5, LIG1, HUS1, HSPA2, VIM, TGFB1, VEGFA, RAD51, RFC2, CDKN1A, ERBB2, E2F3, BCL2, CSF1R, TNF, TFRC, FOS, IL5, RAC1, PRKCB, POLR2K, FASN, CDKN2A, POLR2J, RFC5, NOS3, RFC4, POLD2, EDN1, MCM7, TLR2, HIF1A, PTH, MYC, CD4, THBS1, MDM2, TXNRD2, IL10, ALDH2, MMP2, RFC3, PLCG1, PTGS2, LPL, CAV1, XRCC3, JUN, DNMT1, STAT1, CXCR4, PRKCA, MSH6, IRF1, EGFR, INSR, CXCL12, BARD1, CCR2, COL1A1, SDC1, POLA2, VCAM1, IGF1, SKP2, FLT1, CD80, PKM, FANCD2, AR, CD40, IGF1R, CD86
Column: 41598_2019_44944_MOESM5_ESM.xlsx-PPR-Found_genes_in_PubMed-Unnamed_0
Caption: and literature search. For the genes selected by DNR and PPR method, 62 and 4**5**  Supplementary file 5 (mRNAs PubMed enrichment analysis results)

Genes (17): PDGFB, ITGB3, HGF, MITF, KIT, BGN, CD34, PDGFRB, TNS1, CXCL12, DCN, DLG2, TUBB6, DAB2, TEK, ZBTB16, PTCH1
Column: 41598_2019_44944_MOESM1_ESM.docx-0-Gene_name
Caption: genes were associated to critical cancer-related pathways and processes such as “PI3K-Akt signaling pathway”, “Rap**1**  Supplementary file 1 (Supplementary Figures and Tables)

Paper: PMC6557814
